Paper: PMC12597818
Gene lists read by software from the paper's tables and supplementary files (Rummagene). Names were converted to human gene symbols, whatever the organism studied; row order is not kept.

Column: 41588_2025_2372_MOESM3_ESM.xlsx-Supplementary_Table_4-Unnamed_4
Genes (78): MAPT, TTC39A, ZNF638, MLF1, PGR, PROX1, TANC1, PKD1, TRPC4AP, CTSB, PXN, FERMT2, OBSCN, FOXN3, GEM, AKR1A1, PRKCA, BRWD1, MCMBP, ACTN2, METRN, SMARCB1, TTN, SPON1, LAMB1, TESK2, FHOD3, YWHAE, HLF, LMF1, ZNF592, FBXO32, SSPN, DGKG, CCDC136, LSM3, ZDHHC1, MAP3K7, PROM1, PLEKHA3, ADAMTS7, ERBB4, SPATS2L, MITF, HSPB7, CCDC141, FLNC, CACNB4, TKT, STAB1, MTSS1, SLC23A1, PPP1R3C, BACH1, MLIP, UBE2D3, MAP3K7CL, BAG3, CLCNKA, NEDD4L, HSPA4, RAF1, CAND2, SLC35F1, STRN, CAMK2D, NFIA, RAB44, PDLIM5, TMEM182, RPL22, SLC6A6, SYMPK, CEP85L, SVIL, CRIM1, SMG6, CDKN1A
